Paper: PMC12469498
Gene lists read by software from the paper's tables and supplementary files (Rummagene). Names were converted to human gene symbols, whatever the organism studied; row order is not kept.

Column: genes-16-01114.nxml-Table_4-Gene_1
Genes (41): CTNNA3, COL19A1, ATG16L1, LRMDA, CCDC12, CFB, ACE2, DAB1, CLSTN2, GTF2H4, GRM7, HES1, FAT4, GFOD1, NOD2, DMD, LEP, TGFA, LRIG1, PUDP, ABCC4, RBM47, STS, ERBB4, DNAH7, CD226, GUCY1A1, AOC1, PLSCR4, MCF2, CA12, MAGI3, PRRC2A, MACROD2, NR4A3, FAH, GPSM3, DNAJC2, SMOC2, GUCY2F, ABCC5

Column: genes-16-01114.nxml-Table_4-Gene_2
Genes (39): TSBP1, NOTCH4, MGLL, LRRTM3, MIER1, IL23R, STK10, TAP2, NLGN4X, RERE, KDM6A, PTPRD, PTPN22, MSH5, GPAT4, SLC25A15, NELL1, WDR53, EYA3, POU2F3, FSTL5, LRIG1, PRR16, STAG2, TYK2, WDFY3, HGF, TCF7L2, RAD51B, PHTF1, GPC5, SCNN1B, NELFE, PLD5, PYGL, ZNF652, RFTN1, STEAP1B, PMPCB

Column: genes-16-01114.nxml-Table_5-Gene
Genes (37): PIK3R3, RFTN1, PTPN22, TGFA, GLIS3, MIER1, PHTF1, FRMPD4, CCDC12, TSBP1, IL23R, HGF, DNAH7, P3R3URF-PIK3R3, RERE, GFOD1, ABCC5, FSTL5, DAB1, MCF2, COL19A1, TCF7L2, ERBB4, ATG16L1, RAD51B, MRAS, TAP2, LRIG1, EYA3, NR4A3, GUCY1A1, NTNG2, ACE2, NOD2, LY6G5B, DMD, STS
